Gene lists read by software from the paper's tables and supplementary files (Rummagene). Names were converted to human gene symbols, whatever the organism studied; row order is not kept.

Genes (9): ABCA1 ABCG1 CD80 CD86 GAPDH IL10 IL17A IL2 IL6
Column: fcvm-11-1450898.nxml-Table_1-Gene

Paper: PMC11695297
